Paper: PMC11187347 (part 1 of 5)
Gene lists read by software from the paper's tables and supplementary files (Rummagene). Names were converted to human gene symbols, whatever the organism studied; row order is not kept.

Column: fneur-15-1400557.nxml-Table_1-Outcomes
Genes (21): VARS1, BRD2, LTA, DPEP2, CSF2, HSPA1L, LBP, CFD, TNFRSF10A, PAXX, WARS1, TNFSF14, ABO, TGFB1, COL10A1, IL20RB, ACADSB, SDF2, CD226, VTN, AMD1

Column: fneur-15-1400557.nxml-Table_2-Outcomes
Genes (5): IL20RB, CD226, TNFRSF10A, WARS1, AMD1

Column: fneur-15-1400557.nxml-Table_3-Outcomes
Genes (11): SDF2, AMD1, IL20RB, WARS1, TGFB1, VTN, CD226, BRD2, TNFRSF10A, CSF2, LBP

Column: Table_1.XLSX-Supplementary_Table_2-Supplementary_Table_2_SMR_analysis_and_HEIDI_test_results_of_1733_deCODE_proteins_with_AMD; Table_1.XLSX-Supplementary_Table_3-Supplementary_Table_3_SMR_analysis_and_HEIDI_test_results_of_1733_deCODE_proteins_with_Dry-AMD; Table_1.XLSX-Supplementary_Table_4-Supplementary_Table_4_SMR_analysis_and_HEIDI_test_results_of_1733_deCODE_proteins_with_Wet-AMD
Genes (1731): PRKCSH, FBLN1, NANS, MCEMP1, BST1, HADH, CR2, H1-10, NETO1, ITIH4, BTN3A1, ARHGAP25, NPTX2, GLIPR2, SPINK7, PLXND1, HEXB, KIR2DL3, CD14, UBLCP1, NAGLU, NMRK1, ANGPTL1, PGM1, CHMP3, SAT2, GNS, RPE, SPP1, GFUS, ITPA, PTGR1, ELANE, RBP7, ENDOU, LCT, PARK7, ATF6, EPHA4, CST1, COL6A2, S100A16, SERPINA12, NECTIN2, BTNL8, TNFSF12, ANGPTL3, OXT, TNFAIP8, COL9A1, WWOX, GALNT13, SNUPN, DBNL, TNFRSF1A, SCARF2, BET1L, PDLIM1, PDCD6IP, OSMR, GABARAPL2, TTL, EPHA5, FJX1, CETN3, SERPINA3, B4GALT6, NMRAL1, NTN1, CCL21, NT5M, RNASET2, CD4, LDLRAP1, UGT1A1, VEGFC, LIPN, SOD3, ETFA, DDT, PIP4K2A, C6, A4GALT, RRAS2, MMAB, IL1R2, FOLH1, RARRES2, CHIT1, ARG1, LIMA1, EPHB1, PPIH, TSTD1, LRRC32, CD48, PSG9, NTF3, AP1G2, PTK7, UXS1, IGFBP6, MDH1, SIRPA, CACYBP, CALCOCO2, C1orf56, DTD1, CDNF, DKKL1, DAPP1, PCBD2, UGT1A6, LYVE1, FCER2, CPNE1, XRCC4, BCHE, HSP90B1, MTHFD1, LTA, CD248, CCDC50, S100A14, PAICS, CHKB, KNG1, SNPH, CDCP1, DNAJB14, CFI, LY75, DNAJB12, AGT, IL10RB, C1QTNF5, SBDS, ST3GAL1, OLFML3, IGFBP5, CD274, CHL1, ROBO2, NUCB1, TPST1, HK2, CCL11, BPIFA2, MANSC4, CYB5A, PROK2, MGAT4C, BMPER, MAPKAPK2, LGALSL, SPARCL1, TMEM132A, HS6ST1, AGRP, GNPNAT1, KREMEN1, RBP5, TPP1, FH, NPTX1, CFHR2, PLEK, C1QTNF9, ITLN1, VSIR, LILRB2, LDHA, TNR, APRT, GSTA1, CILP2, GNRH2, REG1B, ALOX15B, CRHBP, F7, CD72, MTHFD2, CHRD, GPC1, CAT, GSTZ1, SERPINB8, CST5, PARVA, UST, NTN4, FTCD, EFNA5, AIF1L, ANXA1, FSTL1, AMIGO2, DCTD, IL12RB1, RSPO4, LBP, ICAM1, NRP1, GCLM, CLN5, GHR, PRSS3, VOPP1, TMEM190, REG3G, RHOC, FCGR2B, BOLA3, PCSK7, ST6GALNAC6, APOH, PATE4, STAT6, CPOX, MRC2, GPD1, ECH1, SPINT3, GUK1, GSTM3, PLEKHA7, PECR, FABP2, CSF1R, TNXB, MAPK3, APOF, APMAP, CFD, PLD3, ANGPT2, ALKBH3, PKM, CNTN1, MGAT2, FGG, SUMO3, CST7, PTGR3, TG, TPI1, OGN, MGAT1, IL17RA, LILRA5, PRCP, DBI, EPHB2, IGLL1, MMP7, GPN1, APOBEC3G, AP4M1, IDUA, CKMT1A, CBLIF, EGF, RGMA, LAMC2, CHAD, FCRL1, TXNDC5, LTF, HGFAC, RALB, PTPN9, MMP12, SDSL, KLK14, AZGP1, KLK8, GSR, PROC, LARGE1, LRP10, NAGK, PRSS27, SPINT1, DSC2, MESD, ADIPOQ, SERPINA5, ADA2, IFIT3, SCIN, PCSK1, NTM, PCOLCE2, OLFM1, CA11, ENG, NPNT, FUT5, SH3BGRL2, DNAJC30, PLAAT2, NAAA, DEFA5, CRADD, CTSB, CRLF1, ERLEC1, HDGF, OPCML, LGALS3, LYPD3, CCL19, VIM, IL17RD, BMP1, CHI3L2, CNP, SERPINE1, LRRC15, ALAD, F11, CCDC80, WBP2, CCDC134, DOC2B, PDGFRL, CRYGD, ARF4, POMGNT2, LAP3, JUND, SPHK2, DDX19A, MAN1C1, FGL1, LILRB1, CYB5R2, BCL10, F5, PRXL2A, LEAP2, SELL, CHST11, NT5DC3, ENPP5, KLC1, ABLIM3, F2, GDF15, IL18R1, SWAP70, BOC, DEF6, NHEJ1, SDF2, LTBP4, HAPLN4, NAGPA, BTD, REN, REG3A, LDHB, RGMB, GLUL, MAPK8, SPINK2, LGALS9, LGR5, WFDC2, UROD, DHX58, GM2A, TRIM3, FOLR2, CFHR3, TSSC4, GAS6, MSMB, PDGFA, MAPRE1, ARRB1, AMY2A, GMDS, AKR1C3, AKR1A1, C5, ALPG, GUCA2B, SERPINC1, STAT3, GPNMB, NCR1, CHST12, MYOC, C1R, ATP1B2, SERPINA4, NPW, TRIO, SMOC2, SNCA, SHH, ADH5, PCSK2, RPN1, ACAP2, FETUB, PGD, LOXL3, TPST2, PTGFRN, GREM2, SIGLEC6, FUT3, CDH17, BRD2, CREG1, TXNDC15, PPA2, TAC1, MPO, FCN3, SLITRK3, HSPG2, FAP, UNC5C, ADGRG1, CA6, SIGLEC7, LRP4, EIF1AD, ISG15, ERO1B, IRF2, ADH6, F13B, DSCAM, SHMT1, PRSS8, MAGI2, SLPI, SPINK4, IRF3, SERPINF1, MLN, MXRA8, SEPTIN11, ACY1, SLAMF7, CPZ, SRL, CEMIP2, VTN, LAG3, GLRX, TBCB, ACAA1, PLOD3, POLM, A4GNT, GFRAL, GLTPD2, ABHD10, CPB2, MAX, CCL22, MDK, MUSK, NEO1, TGFBI, FCRL4, PPIL1, GNMT, GSTM1, NT5C, VWA2, PRG3, KCNAB2, WFDC1, VWF, BPHL, SEMA3G, INHBA, OMD, SLITRK6, MANBA, USP8, CTRB2, LPO, TNFRSF17, MXRA7, GSS, LRIG1, CTSV, ENO3, CD244, CASS4, FAM177A1, STARD5, ASGR1, COL28A1, ESM1, FABP1, METTL24, IL22RA2, IDH1, PRDX1, MVD, ZFAND1, DNAJC17, GUSB, CD209, HP, MAP2K3, ENO2, ITGA2, SLITRK1, TIRAP, ADGRE5, CTSD, SH3GLB2, NTNG1, PDE4A, PILRA, BPI, BID, MANEA, YEATS4, NSFL1C, SPOCK2, BDNF, LGALS4, NDE1, C2, AKR1C4, CA13, HGF, LMAN2L, CR1, KIR2DL4, SNX8, CD59, CCL18, CD58, S100A2, RRM2B, CD33, RAD51D, IL1RAP, GGPS1, TF, HOMER2, MATN4, RNASE4, GPX7, FKBP1B, GP5, CD300C, GALNT16, MAPK13, GPT, B4GALT1, KPNA2, ERAP2, BTN3A3, DECR2, COCH, CNTN2, FSTL3, SAA1, APOM, VWA1, CD109, GXYLT1, ACAT2, HS3ST3B1, DKK3, HMBS, TIMP4, LRP11, ARSA, B4GALT2, IGFBP7, EDAR, SELE, HBQ1, CFB, CAPN2, GIP, CDON, KLK13, ECI2, DNAJB9, SERPINA9, IGFALS, EIF2B1, MUC16, ABO, FGFR3, APOC3, AKR7A3, RRM1, SPINK5, NPPB, SULT1A3, CFHR5, LRPAP1, CHST4, BTC, LINGO1, TAGLN, TLR3, DUSP28, VAV1, MMP2, TNFSF14, GRN, FGFBP1, ASAH2, SERPINH1, POR, ASRGL1, CPM, SHBG, PTGES2, CALB2, XPNPEP1, GSN, IL11RA, PNP, KIAA1549L, ACADM, PMEL, CCL23, CA3, RNASE3, NUDCD3, ALCAM, MMP1, KL, TNFRSF1B, SRGN, LUM, PKP2, CSGALNACT2, FAIM, STAMBPL1, PLXNA4, CNTNAP2, GPC6, GBP1, VNN2, PLAT, CASP3, IL27RA, CSRP1, EFNB2, AASDHPPT, FIS1, TCL1A, PIGR, RTN4R, IHH, ACADVL, CA12, DNAJB4, LEFTY2, BPIFB1, ROBO1, SNAP29, MRC1, OAF, CNTN5, PLOD2, TLE5, NUDT9, GZMM, SPINK1, CCDC126, MAP1LC3A, CNTN4, INPP5B, ADGRF5, BPNT1, CCL17, NFKB1, HGD, EPHA1, YWHAB, SARS2, DTX3L, RPIA, SDCBP2, NADK, VASN, CBLN4, IGFBP1, MATN2, SPARC, PMVK, PCDH9, CRYBB1, ANXA2, MYBPC1, RGS18, WARS1, PTN, CHGB, PPP2R5A, TAFA5, CFH, SVEP1, IL9, COL6A3, GSTP1, AMY2B, QPCT, SERPIND1, H6PD, CD200R1, PTHLH, C9, MMP8, MFAP4, CXCL11, ULK3, ENPP7, LHB, NAP1L4, CPLX2, S100A4, DKK1, NCAN, DNAJB11, FLT4, B4GALT7, PF4, SERPINE2, GAS1, SMAP1, PDCD1LG2, CLIC5, CD86, HMOX1, IGF2R, LRP8, ERAP1, CD5L, CSF2RB, KLK12, VARS1, CCL15, PSMB1, CCL3, FLRT3, MFGE8, THBS4, BPGM, BIN1, C1RL, NCAM1, HSPA1A, MICA, STAMBP, APOA4, LIFR, ASPH, HHIP, ITIH1, REXO2, ERBB3, GCKR, RELT, IL2RA, BRSK2, HSPA1B, ART4, PMM2, UNC5D, SEZ6L, ADH1B, CA1, PLA2G2A, PLAUR, PSMB9, HABP4, NLGN1, FCMR, ADSS1, CCL5, APLP2, GAA, GLB1, FGL2, PSG5, TBCE, MSMP, IL16, TNC, FN1, GSTT2B, ESS2, ADK, CFHR1, ANXA5, APOL1, ADAMTS5, MAP3K3, PDHX, HEXIM2, NAPG, PYGL, ESAM, CKMT2, TNFSF15, MCL1, B3GAT3, TGFBR3, APOA1, PHPT1, SHANK3, STX8, UROS, ACP6, TRDMT1, ANKRD27, CES1, DMKN, JAG1, LGMN, PRSS57, RFK, RIPK2, ST13, NT5C3A, SCUBE3, MICB, GSTO1, FCRLB, ANTXR1, CFL2, CTSS, IVD, ALB, SAA2, SFTPD, NFASC, NTRK3, GRAMD1C, DPP7, CDH5, TEC, MIF, CROT, FER, MFAP2, GZMK, KLK3, ALDH1A1, PSAP, MMP10, EFNA3, TGM3, HEBP1, ADM2, GDI2, TIE1, SCARF1, RAB21, GRHPR, FCRL3, CHI3L1, PKDCC, PYY, AHSG, CXCL10, IER3, LACRT, TRIL, PRSS1, LGALS2, CHST15, QSOX2, DNAJC27, REG1A, MCF2L, INSL5, CRIPTO, HDHD2, STX7, LZIC, NME2, ASL, MCEE, ACP5, THG1L, DDX19B, G3BP1, IFNLR1, TMEFF1, AMBP, ARFIP1, HAPLN1, GFRA1, DCLK1, TP53I3, FOXO3, IL22, C1QL1, PLCG2, NDST1, HBEGF, ACADSB, EPHA10, SELPLG, THBS3, TALDO1, PLXNC1, P4HB, CD177, POSTN, CYTL1, S100A6, SPATA20, PTGDS, IFNGR1, GZMB, DNAJC10, CBR1, SAA4, ENPP6, WFIKKN1, PGM2, SERPINA11, MPG, UAP1, SIGLEC9, INSR, ART3, CTSO, RTN4IP1, WIF1, CCL28, TFPI, CCNH, HTATIP2, ANGPT1, BDH2, PLTP, IL5RA, APOA5, PDCD6, SFRP1, TFPI2, HRG, SMOC1, ADAM23, CTSH, NT5C3B, PNKP, PENK, TAPBP, SEMA6B, SIGLEC1, VPS26A, CMBL, NQO1, FGFR1, DECR1, WFIKKN2, IL6R, GREM1, ADAM22, NPL, PDGFD, DARS2, EHBP1, RMDN1, ALDOC, AKR1D1, AKR1B1, GNLY, TEPSIN, DTD2, HPSE, EFEMP1, OLFM2, PLEKHA1, MPPED2, SCT, TNFRSF19, LY9, CYB5D2, POFUT3, TAX1BP3, PF4V1, SCGN, CDHR5, CCL14, CBLN1, SERPINB1, DPEP1, SH3BGRL3, UNC5B, PPIC, SPINT2, POGLUT1, CNDP1, DAPK2, LCN1, GKN2, NUDT2, PREP, MAPRE2, SERPINF2, ALDH2, SEMA6A, SMPDL3A, RNASE6, NRP2, PNLIP, B3GLCT, TMEM106B, PRDX6, SPART, OLR1, DEFB1, TNFSF13B, THSD1, CRTAC1, RIDA, MBL2, KRT5, PEBP1, ACSF2, COL18A1, REG4, APOE, CTSE, SFTA2, KIRREL2, FCGR3B, C1orf198, SMPD1, B3GNT8, IL18RAP, SPOCK3, NDRG3, TFF1, BCAN, GATM, GALP, CLPS, TGM2, TLR2, DEFB4A, NAXE, CHST9, PDLIM4, BTNL9, NT5E, PDIA5, C7, PIP, CREB3L4, NEK7, FCRL6, NSF, MST1, FAM171A1, ASF1A, MTHFSD, ESD, MANSC1, LEPR, UBE2N, APOL3, CPQ, AKR7A2, COL3A1, PEX14, GCA, CRTAM, ARL4D, ANXA7, FUT8, PSG7, CLMP, COMT, DPT, LRRTM2, KLK11, PRKCA, PDE5A, ENPP2, PNLIPRP2, APCS, NCAM2, COL11A2, PDGFRA, OMG, PDK1, CCL25, NOTUM, PI3, HDHD3, ISLR2, ACE, KYAT3, COL15A1, APOB, CX3CL1, SIGLEC12, RSPO3, NUDT1, GMPR2, PSMB4, CCM2, PSAT1, IBSP, CP, COL10A1, SIGLEC14, COLEC10, FAS, KIT, IDI2, APP, PSG4, MYORG, CXCL16, ECHS1, DEFB104A, SLIT2, EVL, IL12B, CTSF, DCXR, ANGPTL4, NT5C2, PELO, SPON2, CRAT, CELA2A, NME4, NTRK2, NMT1, MPST, DPEP2, IGLON5, IFNAR1, FBP2, CST2, DCTPP1, CRYZ, ADH4, HNRNPAB, AGER, FTL, CSK, SLAMF6, PRPSAP1, IFNL3, LDHC, CXCL8, ANTXR2, ATF6B, FOLR3, HSF1, CCT5, HSPB1, COL1A1, FCN2, RIGI, UPP1, SFTPB, CPXM1, CST6, FCN1, GOLM2, CD8A, OVCA2, GNPDA1, NCF1, PLXNA1, TNFAIP6, GAPDH, MGAT4B, NQO2, DSG2, SCGB3A1, IGDCC4, RECQL, EGFLAM, CD55, LSAMP, VTA1, AIF1, RAD23B, AMY1A, ENTPD5, CRISPLD2, LRIG3, SECTM1, PZP, MFNG, TNFRSF11B, INHBB, TAGLN2, LGR4, PCYOX1, KLK7, PPID, HPGDS, SCG3, CPLX1, THBS2, RSPO1, ZG16B, MAN1A2, EBI3, CMPK1, RET, FAM3B, CLEC4G, RAB31, DNAJB6, FAHD1, UBASH3B, IGFLR1, GOLM1, B3GALT6, PPP1R14A, CAPG, TINAGL1, PSAPL1, CACNA2D3, NCR3, ANG, TPM4, SCUBE1, DNPH1, AOC1, RNASE2, IRAG1, CDKN1B, PLG, ADGRE2, TES, GLIPR1, EPHB6, NRBP1, C1QC, COLGALT1, ITPKA, HAVCR1, CINP, ROR2, PKLR, PFKM, PXDN, EPHA2, RTP4, CRP, DDOST, NEU1, RETN, DTYMK, LILRA6, S100A9, CST4, CADM1, DLL4, PSG3, GPC5, KLK10, SERPINA1, PRSS22, SORD, XCL2, FBLN5, SIRPB1, TFF2, MYOM2, PEAR1, FCGR2A, MGP, SERPINB5, PPT1, RARRES1, CPB1, C1QTNF3, IGFBP2, CRNN, KPNA6, SERPINB4, S100A12, TNFSF8, RPS6KA1, ENPEP, ADH1A, MTRF1L, SNX1, CALCB, HPCAL1, FASN, VIT, MARK3, PRSS2, CNN1, FCGR3A, LYPLAL1, CDKN2D, MDGA2, SCO2, SUB1, CXCL12, NOG, RNPEP, CRABP2, LRRTM4, SEMA4A, PLA2R1, S100A7, USP15, ACAT1, NECTIN4, NRCAM, LILRB5, METAP1, ASIP, SFRP4, CLSTN1, LRRC4C, SEPSECS, IGSF3, PSME1, CAMP, PRTN3, DYNLL2, NPTXR, TCEA2, SORCS1, EPB41, CCL27, F10, CCN5, SGK3, CA10, ITIH2, PLA2G7, TMEM132D, NEGR1, CA8, BCAT2, NPPA, ECI1, SELP, TYRO3, SULT2A1, MATN3, PPP1R1A, THBS1, HLA-DQA2, CLEC1B, ALDH6A1, FAH, PRKCB, IL7R, IL2RB, PGP, TCN1, ITIH5, CD46, GP1BA, TXNDC12, SH3BP2, NELL1, FSTL5, PARP1, MAN2B2, FAM151A, RBP1, HEXIM1, CNTFR, RCAN1, MINPP1, THYN1, IL15RA, TMEM106A, SELENOM, ARHGAP45, TGM4, PGLYRP1, VAT1, PGLS, PAWR, HSD17B14, SELENOW, TAPBPL, GRAP, GPCPD1, LILRA4, GFRA2, DLL1, PPCS, CD68, PIK3CG, GRAP2, FLRT2, VEGFA, TWSG1, HAGH, EVA1C, CNPY3, HDGFL3, RBP4, HS6ST3, ARPC1B, NRXN3, FGR, FMOD, IL1RN, DNAJA4, AFM, NOTCH3, FKBP7, DLK2, PTPRU, SAR1A, GLRX2, AGFG1, CXCL1, TSG101, HMGCS2, ICAM4, RAB1A, LCP1, PGLYRP2, SEMA5A, SEMA4C, MX1, GLCE, TREML2, DUSP13B, SYK, NID1, IL33R, TREM1, GGH, IFI16, RAB6B, UGDH, PLXNB2, EPO, CLINT1, BMP7, IGFBP3, PLAU, ECM1, AGRN, ACBD7, ARSK, MANF, LECT2, CD300A, BLVRB, CRH, NUDT5, CEL, B3GNT2, GC, LY6G6D, CRISP2, MMP19, PNLIPRP1, WFDC5, KLRB1, PSMD9, SERPINB13, NUDT12, ACVRL1, KLKB1, IL1R1, TIMP2, CD7, CBR3, FBP1, PCNP, LGALS3BP, NOTCH1, OLA1, SIAE, TPSB2, ITIH3, POFUT1, ISOC1, PCSK9, SPHK1, TCN2, QPCTL, CCN3, C3, RFESD, SCARA5, PAK4, ATOX1, AS3MT, AP2A2, PDXK, TESC, BPNT2, ALDOB, KYNU, NMT2, UBE2C, TXNL4B, CEACAM8, CLEC12A, ARL3, TPSAB1, CD200, LANCL1, ICOSLG, SYT11, ANXA4, FGF2, ENGASE, CYRIB, CTRB1, CRELD1, QDPR, IL36R, COLEC11, ELMO1, PCBD1, MIA, PMM1, GBP2, CBL, CCL8, UBXN2B, PSME2, PRPSAP2, MMP13, CLEC3B, SRA1, ADAMTS13, STIM1, PDGFRB, PTEN, ALDH3B1, CLSTN2, EMILIN3, BCAM, MET, ADAM9, POGLUT3, IL6ST, MAP2K1, GSTM4, ENTPD6, ACAN, PDCD5, UBE2F, DPY30, CHRDL2, RNASE1, ASPN, AK1, GLO1, CAMK2D, TREM2, CCL16, RAP1GDS1, CCS, ST8SIA6, TNFAIP3, ANXA11, MDGA1, FAM20A, NID2, OBP2B, SEMA7A, KRT20, NPDC1, CHGA, IDI1, EDIL3, IGSF8, EGLN1, RAB22A, IRAK4, SEMA3E, ADH7, FABP4, ST3GAL6, FAM3D, CCL7, FKBP4, PLCG1, DUT, CLEC11A, RCN1, GLRX3, HINT1, PTPRS, KRT1, FHIT, GZMA, FGFBP3, CXCL6, PTPRJ, PGLYRP3, GMPR, LCN2, EPHB4, ACBD6, FLII, PLA2G12B, IL20RA, TEK, ALDH3A1, NMB, SEMA4D, MTHFS, CTSZ, POLI, IGFBP4, TIMP3, NNMT, NIT2, VWC2, MASP1, DLK1, A1BG, INHBC, SRI, CD160, FGF23, KLB, PPIE, CCN4, HTRA1, MAPK9, CD36, PAM, CHMP2B, BOLA1, HTN3, SIRPG, SPINK6, TFF3, SLITRK5, SMAD1, SEMA3C, TMEM132B, HSPA1L, KDR, TIMD4, CNRIP1, FRZB, XXYLT1, PROS1, MZB1, ADI1, MMP9, DNAJB1, CST3, C4BPA, GP6, FKBP2, ARSB, C1S, APOC1, C8G, GFER, COL6A1, LILRA2, DARS1, CPA4, ROR1, LRP12, IDO1, ACOT13, HBZ, ARHGEF25, SERPINA10, AOC2, HIBCH, HYAL1, SPON1, ACP1, SF3B4, ADAMTSL1, SERPING1, MAPK12, LAYN, UCMA, LYZ, RBM17, COLEC12, ACYP2, FSTL4, IGF1R, SDF2L1, PIANP, GNPTG, CPN2, TNFRSF21, ADH1C, ATRN, FAM20B, ZYX, ADAMTSL2, TLL1, CFHR4, STC1, ARB2A, ICAM5, PCOLCE, HSPA13, CXCL5, PPA1, IL17B, CLEC4C, ADPRS, COMP, PTPN7, ATXN3

Column: Table_1.XLSX-Supplementary_Table_2-Unnamed_2; Table_1.XLSX-Supplementary_Table_3-Unnamed_2; Table_1.XLSX-Supplementary_Table_4-Unnamed_2
Genes (1732): IL1R1, SHANK3, CAPG, ERBB3, LIPN, HLA-DQA2, ABLIM3, VWA1, REN, ENTPD6, HMGCS2, DNAJB12, TXNDC5, SNPH, SAA2, DNAJC30, CPOX, CDH5, ITPA, CBLN4, CCM2, BRD2, TAFA5, IDH1, NQO2, NIT2, HEBP1, AFM, KLK3, CST6, AS3MT, RET, ANXA11, C1QL1, DDX19A, CA12, TALDO1, CD300C, CCL25, MMP10, PRCP, RAB6B, TAGLN, TBCB, USP8, HGF, PREP, CRIPTO, COL11A2, NPPA, LACRT, CFHR2, NOTCH1, FCMR, CTSF, MMP8, CHI3L1, HSPA1B, SERPINA3, HPCAL1, TCN1, POSTN, TBCE, NECTIN4, CPNE1, ACADVL, ENTPD5, DYNLL2, SNX1, KPNA2, PPP1R1A, PCSK1, CD244, IGSF8, DLL1, SAR1A, ULK3, ACP6, PILRA, GLIPR2, DPP7, MIF, CLINT1, PLAT, BMPER, SYK, DKK3, MESD, RGMA, LAYN, NTRK2, ACP5, TNFSF13B, PRDX6, EGLN1, HS3ST3B1, ABHD10, UCMA, CST1, ERAP2, AASDHPPT, PAICS, NPDC1, SMOC1, CROT, COL6A3, MAPK12, LPO, LAP3, KRT20, CCL22, DCXR, CFHR4, CCL14, TIE1, SBDS, S100A14, TRIM3, CR2, CELA2A, HBEGF, QPCT, C1R, LZIC, HIBCH, SERPINA9, FGR, GZMK, PIP, PDE4A, HSD17B14, GCLM, TLE5, SLIT2, HYAL1, RELT, SEZ6L, C3, BPI, SORD, C1QC, NSFL1C, ROBO2, ADH1A, VWF, CCN5, TF, TP53I3, OLFM1, GFUS, FAP, GFRA1, CFHR1, CPXM1, ZG16B, SERPINA11, EPHA4, TPI1, BCAN, LGALS9, ROR1, GCKR, NOG, ADPRS, PGM2, CYB5D2, IL2RB, NBL1, BDH2, LUM, PLTP, KCNAB2, IGFALS, FLRT3, MGAT4B, GCA, MTHFD2, GNPDA1, NPPB, SUMO3, CBLIF, C6, SERPINB5, EIF1AD, TPST1, CD209, EPB41, FAHD1, CDHR5, NRP1, NUCB1, EGF, HAPLN1, P4HB, UNC5B, SERPINA12, PROC, EPO, F11, CPZ, GLRX2, EPHB6, SELE, DNAJC17, ECI2, NDRG3, AGFG1, GZMB, GSS, BCL10, NME4, CRELD1, ARHGEF25, TNFAIP8, REG1A, PMM2, IL22, BCAT2, NECTIN2, IL15RA, ACADSB, HMOX1, AKR7A3, CCN4, SEMA3C, IGFBP1, MMP1, SMPD1, LINGO1, LSAMP, PTEN, PIK3CG, UBE2N, SERPINH1, CNTN1, ACSF2, CADM1, CD300A, CMPK1, UGT1A6, FTL, FAIM, PPIE, NAPG, AIF1, PRKCA, PDGFA, RSPO3, PTPN7, C1orf56, C5, EDAR, FCGR2B, FCER2, FABP4, CEL, PTGFRN, SIGLEC5, SFRP1, ARF4, TNXB, ALDH6A1, HS6ST1, SCARF1, DUT, SEMA6A, CDON, MAPRE1, S100A4, TMEM106B, ADAMTSL2, THBS1, XRCC4, TES, HABP4, LYVE1, SEPTIN11, FAM3B, CPA4, UNC5D, POGLUT1, PPP1R14A, ARHGAP25, SF3B4, SORCS1, CRTAM, NMB, PSME2, SPOCK2, ADH6, ENPP6, YWHAB, CHST9, BPIFB1, CBR1, NDE1, PLA2G12B, CA13, CDCP1, MANSC4, LGALS3, CNRIP1, PIANP, AIF1L, ANG, AMY2B, KL, GALP, ANXA5, APOM, PMEL, POFUT3, ECM1, PGP, FGFR3, VOPP1, QDPR, ANXA2, FJX1, LY9, B3GNT2, PLA2G7, ITIH3, CHGB, PLXNC1, TNFRSF21, TTL, CXCL5, SERPINB8, ARSB, CACNA2D3, COL18A1, FKBP1B, MYBPC1, BTC, TGM4, SDF2L1, PLEK, CPM, CINP, FCRL6, SARS2, PKP2, SIRPG, DDT, GNPTG, C1QTNF9, MPG, STAMBPL1, NRBP1, NEU1, PCSK2, FAM151A, SNAP29, RCAN1, LECT2, SPON2, CHST11, EPHB1, PTPRS, AP4M1, SIGLEC12, PSG5, HEXIM2, EPHB4, TSTD1, CCN3, HEXB, ANKRD27, CYRIB, WFDC2, PTGR3, SH3BGRL2, CDKN2D, PLEKHA1, IDI1, CDH17, MZB1, IL17RA, B3GAT3, NUDT1, CNTFR, IGFBP2, TNR, MYOM2, RPIA, BIN1, GAS6, LEAP2, ADAMTSL1, B3GNT8, ST3GAL6, IL10RB, MPST, IRAG1, ASPN, FAH, RNPEP, NAAA, ARRB1, FCGR3B, SPART, NT5E, ETFA, GZMA, MANBA, COL3A1, DNAJB9, GATM, SPARC, NEGR1, DDX19B, PRG3, ADI1, NUDT12, WFDC5, HPSE, PNLIPRP1, KLK13, CCL5, CPLX2, UBXN2B, NT5DC3, PLA2R1, C9, MANEA, APOF, GMPR, RTN4IP1, GPN1, CCL21, IGFLR1, NHEJ1, KREMEN1, ST8SIA6, SDF2, ADIPOQ, CD200R1, MMP7, CTSH, PRPSAP2, PECR, CNTN4, CST3, MICB, COCH, ACE, ADAM9, SCG3, CD58, AMY1A, MAN1A2, PAWR, HBZ, FGFBP3, KIT, DEFA5, RRAS2, PSMB9, SERPINA4, DLK2, RALB, APOA5, CNN1, ADH7, LGALS3BP, CD248, OGN, PRSS57, CFH, PLAAT2, CSGALNACT2, B4GALT7, ATXN3, TEC, MTHFSD, NTRK3, PGM1, GBP1, FH, SIRPA, RHOC, CRNN, CA6, APOC3, GFRA2, FSTL5, GPX7, NT5C2, LAMC2, CXCL8, TAX1BP3, CBL, CLPS, NCAN, ST3GAL1, B4GALT2, SERPING1, OSMR, LRP11, GLCE, GREM1, SNCA, ACP1, VSIR, FIS1, IGFBP7, FGG, ADH1B, LGALSL, WFDC1, CFHR5, SMOC2, VPS26A, CAT, GSTM1, BMP1, ARPC1B, PROK2, GKN2, PDIA5, CST7, TMEM190, PI3, DNAJC27, BTN3A1, VARS1, TINAGL1, PLA2G2A, ECH1, BPIFA2, TFPI2, DEFB1, DPT, TNFSF8, TNFRSF19, ACVRL1, CHAD, TMEM106A, VASN, UGT1A1, QPCTL, TRIL, GPC6, MMP9, NT5C3A, HGFAC, GSTA1, PEAR1, HINT1, COMP, SEMA3G, IL16, TEPSIN, TAPBPL, LBP, RRM2B, AP2A2, SERPINA10, PEBP1, CA11, AKR1C4, PLOD2, PATE4, IL27RA, GSTP1, LMAN2L, HAPLN4, PLCG1, IL18RAP, VEGFC, CCL17, FTCD, A4GNT, NID2, FOLR3, ALPG, CXCL11, GRAMD1C, RFESD, SHBG, TPM4, HOMER2, UBE2C, ARL4D, IL20RA, SELPLG, APOL3, FSTL3, ERLEC1, SECTM1, KLKB1, ISLR2, SH3GLB2, SLITRK1, SLAMF6, TGM3, PARVA, ASAH2, FGF23, TREM2, PPIL1, IFI16, NNMT, VEGFA, NPTXR, LRRC15, UNC5C, NID1, KRT1, MX1, LEFTY2, SPINT2, DNAJB1, RAB22A, PRXL2A, ENPP5, CRADD, THYN1, LHB, LY75, PLOD3, IL11RA, FETUB, IL1RAP, TYRO3, MSMP, HSPA13, ICAM1, PRDX1, IRF3, KNG1, NMT2, NUDCD3, TNC, PEX14, HDHD3, NAXE, SFTPD, ENPP7, DPY30, GABARAPL2, F5, COL1A1, GFRAL, HS6ST3, DEFB4A, GLRX3, ARG1, CTSE, TCL1A, GUCA2B, KLRB1, RSPO4, PCSK9, ELANE, CXCL12, DLL4, DAPK2, EPHA2, BOLA1, LCN1, QSOX2, CTSD, CDKN1B, CKMT2, HNRNPAB, LIMA1, ADH4, RAP1GDS1, PRSS3, WFIKKN2, DMKN, SELENOW, CNTN5, MXRA8, WARS1, PRPSAP1, MFAP2, XPNPEP1, COLEC12, RIPK2, VAT1, GPC5, GSTM4, DKK1, SPARCL1, ALAD, PRSS2, FCRL1, RAB31, MTHFS, SCGN, JUND, ASPH, PLXNB2, GFER, SLAMF7, TNFSF12, PSMB1, DTD2, SCIN, LILRA5, PDE5A, LRIG1, CFD, IFNAR1, CD72, NRCAM, CACYBP, CFI, LRPAP1, GLUL, SMPDL3A, FABP2, AKR1C3, NEK7, TPSB2, MFNG, CD86, CP, MCEE, ATRN, FAM3D, PTN, LTBP4, AKR1A1, CCS, CAMP, TNFAIP3, COL28A1, MAPK8, C1QTNF5, CTSS, FASN, MINPP1, CD274, CASS4, FCRL4, CMBL, S100A12, PNKP, ATF6, TESC, SERPINB4, ACAN, SOD3, LRRC4C, PGD, NQO1, WWOX, CD7, NANS, IGF1R, WBP2, SHMT1, C1RL, SHH, CKMT1A, KYAT3, APLP2, S100A2, PGLYRP3, TEK, CALCOCO2, FGFBP1, DCTD, KLK12, SERPINC1, C2, ERO1B, CYTL1, MAP2K1, APOL1, BOC, ITIH1, NELL1, SLITRK6, SUB1, LDHC, IER3, CALB2, DBNL, NDST1, ST13, DARS1, DECR1, MDK, CD36, CRP, MATN2, ASL, PDGFD, SEMA4A, CCDC126, PF4V1, HAGH, MRC1, CCL27, ADAMTS5, LARGE1, OPCML, HK2, SPINT1, FUT5, CHGA, PCBD2, ENGASE, APP, DSG2, VTA1, ABO, PRSS27, LRP8, FAM171A1, TMEM132D, CD5L, CX3CL1, LILRA6, GSR, PPID, HDGF, ENO3, MUC16, MMP12, F7, NMT1, NTF3, CNDP1, GSN, RPN1, FCN1, PNLIPRP2, THBS4, PRSS1, CLN5, SERPINB13, HSPG2, GNLY, NFKB1, RBP1, ITPKA, PDHX, PARK7, FLRT2, MANF, IL6R, STAT6, FN1, NLGN1, PHPT1, TFF1, DDOST, PDLIM4, RNASE6, RAD23B, AKR1D1, FAM20A, LDLRAP1, OAF, CST5, HSF1, COL9A1, SLITRK5, FHIT, PRKCB, CCL23, CLEC12A, GRAP2, IGFBP5, PDCD6IP, PTPRJ, SEPSECS, CNPY3, UGDH, RSPO1, FBP2, LCN2, PSMD9, EFNA5, CREG1, TLR3, NAP1L4, CCDC134, NTN4, CNTNAP2, APOA1, PRKCSH, NME2, SELP, C1QTNF3, RNASE3, KLK8, METTL24, ASIP, B3GLCT, VAV1, EMILIN3, RECQL, NUDT9, EFNB2, CLSTN2, NFASC, KLK7, RCN1, RBP7, HTATIP2, CD48, GSTO1, AMIGO2, ACY1, FKBP4, RRM1, ACAT2, STAT3, PSG9, EVL, RARRES1, NRXN3, CRHBP, MIA, ALDH3A1, GP1BA, SCT, APMAP, APOBEC3G, PCSK7, DPEP1, NSF, POFUT1, FBLN1, GXYLT1, S100A7, REXO2, GAPDH, PMM1, MGAT2, SPINK1, ATP1B2, IL1RN, SH3BGRL3, TMEFF1, COLEC10, KLK14, ALB, GSTM3, FAM20B, CRAT, G3BP1, GHR, SH3BP2, AGER, PZP, SPINK5, SMAD1, MARK3, PTGDS, REG3A, MMP19, VWA2, TNFSF15, ENO2, TXNDC12, LEPR, SNUPN, BPNT1, MAPK13, IRAK4, MAPRE2, FOXO3, ADH1C, KPNA6, GLRX, VIM, ADGRE2, CBLN1, CTSO, CTSB, PTK7, MAN2B2, POLI, TNFAIP6, RBP4, FCRL3, GPT, PLD3, ROR2, MUSK, GPC1, LILRB5, PCYOX1, TIMP4, ALDOC, TNFRSF17, CHI3L2, BDNF, CA10, HRG, CSRP1, GOLM1, GLIPR1, KRT5, ACOT13, IL33R, LYPD3, IGFBP3, CCDC50, TGM2, ENDOU, IDI2, MYORG, NT5C3B, OXT, NCR1, GRN, RFK, IL6ST, CDNF, BTN3A3, IL12B, REG1B, GNPNAT1, GGH, LTA, PDGFRL, SERPINA5, CXCL1, SERPINA1, NCAM1, DARS2, ICOSLG, DNAJB11, S100A9, EFNA3, POLM, COL15A1, ARL3, SPINK2, DTYMK, PPT1, PPCS, RPE, IGFBP6, SPON1, SERPINE2, IGDCC4, TAPBP, RAB21, HAVCR1, DNAJB6, GAS1, CHMP3, LGR4, NAGPA, MAX, GBP2, ITIH2, ART3, APOB, MAP3K3, MDGA2, BPNT2, CTRB2, HP, IBSP, CHL1, ADAM23, CHMP2B, OLR1, OLA1, GPNMB, PSMB4, SIRPB1, ADA2, CYB5R2, SPINK7, LRRTM4, KLC1, IL5RA, CTSV, IL36R, MMAB, IL9, DKKL1, RBP5, LILRA2, CNP, GPCPD1, DNAJB14, ESAM, F13B, KIRREL2, KIAA1549L, PDLIM1, LRP10, FGF2, MASP1, IGSF3, SAA1, CXCL10, HEXIM1, SDCBP2, PDCD1LG2, F2, ITIH5, B3GALT6, SIAE, CREB3L4, EFEMP1, CCL11, PLXND1, ISOC1, SFTA2, PGLYRP2, LY6G6D, CST4, DBI, AK1, CCDC80, TFPI, CYB5A, THBS2, TMEM132B, CCL7, ALOX15B, TG, TMEM132A, B4GALT6, SEMA4C, PNLIP, CPN2, COL6A1, CXCL6, LOXL3, UBASH3B, PMVK, SEMA4D, GRHPR, PXDN, ANGPTL3, SERPINF2, PLXNA1, TCN2, CAPN2, CCNH, INHBB, IRF2, XCL2, SAT2, CLEC3B, STC1, INSR, IL12RB1, MTHFD1, HTRA1, DUSP28, MET, CD160, RNASE2, RNASE4, HGD, CCL18, TFF3, CHST4, CALCB, ATOX1, CRYBB1, ZFAND1, ARHGAP45, PCOLCE2, EDIL3, PDCD5, FCN2, KYNU, MGAT4C, MTRF1L, LRP12, GP6, KLK11, CFL2, MVD, PLXNA4, NT5M, GAA, CES1, FCGR2A, HHIP, PPIC, INHBA, RMDN1, JAG1, CD59, UROS, ANGPT2, PLG, EGFLAM, PIP4K2A, LGALS4, ADM2, ZYX, DSC2, POGLUT3, CRYZ, LGALS2, OVCA2, EHBP1, NPTX1, CHST12, TAC1, MANSC1, USP15, AP1G2, OLFM2, CCT5, GP5, NPTX2, GIP, ERAP1, SWAP70, GUK1, ROBO1, MGP, CR1, PCDH9, MXRA7, PKLR, LCP1, INHBC, NEO1, HTN3, SCARA5, PDCD6, ALCAM, NTN1, LDHB, BTD, ANTXR1, BPHL, LYZ, APCS, SRL, IGFBP4, UBE2F, EPHA5, RAB1A, C4BPA, SPINT3, TGFBI, PLCG2, CILP2, MCF2L, MST1, GZMM, SCUBE3, COLEC11, IVD, SPP1, FUT8, IFNLR1, ACBD6, PTHLH, PLEKHA7, CASP3, IL22RA2, IDO1, CD14, BOLA3, CETN3, SPOCK3, PARP1, PNP, LCT, PIGR, LRRTM2, IDUA, SIGLEC9, ST6GALNAC6, PELO, RIDA, HSPB1, ITLN1, NPW, ICAM5, OBP2B, PRSS22, VWC2, NTNG1, CLIC5, MAPKAPK2, CD4, DHX58, MMP2, CHIT1, BPGM, ANXA4, SMAP1, THG1L, MAP2K3, APOE, AKR1B1, PYY, DEF6, GALNT13, IFNL3, FOLH1, MGAT1, CCL3, TRDMT1, AHSG, APOH, FLT4, SPINK4, CPB1, DCTPP1, SDSL, PSME1, ITIH4, AMY2A, ASF1A, IFNGR1, TXNL4B, AKR7A2, NADK, SERPIND1, CPB2, GNRH2, DNAJC10, FSTL4, RTN4R, ASGR1, ELMO1, ALKBH3, BCAM, PRSS8, FRZB, MATN3, FBP1, INSL5, ECHS1, CRISP2, VTN, RTP4, FKBP7, XXYLT1, ATF6B, CXCL16, SELENOM, CST2, ADGRF5, CNTN2, CEACAM8, PPIH, SULT1A3, PPA2, MAPK3, PDXK, CSF2RB, GNS, PRTN3, EPHB2, GREM2, GMPR2, ANXA7, ALDH3B1, SPHK1, ARB2A, SLITRK3, ADAMTS13, ACYP2, PTPRU, IGLON5, CRISPLD2, CRTAC1, ADGRG1, MSMB, BCHE, HADH, C7, NPNT, PSAPL1, SFTPB, APOC1, RGS18, POR, POMGNT2, BLVRB, PAK4, CRABP2, PFKM, GSTZ1, ICAM4, ALDH1A1, TNFRSF1A, LDHA, VIT, SRI, IL17B, SERPINB1, SEMA5A, AZGP1, F10, GM2A, IL18R1, COMT, CLEC1B, EVA1C, CFB, EPHA1, TPP1, MDH1, WIF1, CPQ, ECI1, EIF2B1, GRAP, OMG, ISG15, NRP2, GNMT, NCR3, ESD, APRT, S100A6, ENPEP, MFAP4, HSPA1L, SIGLEC1, SIGLEC6, BRSK2, ASRGL1, LTF, WFIKKN1, ENPP2, AGRP, DLK1, MBL2, CSK, PF4, TNFRSF11B, SFRP4, STARD5, ACBD7, STIM1, FKBP2, STAMBP, FLII, SAA4, MPO, MICA, TNFRSF1B, LRRC32, AOC1, CHRD, MATN4, OLFML3, C1orf198, A1BG, SEMA6B, FBLN5, TAGLN2, LILRA4, DCLK1, PDGFRB, ARFIP1, REG3G, SEMA3E, BET1L, FCGR3A, PDGFRA, TSG101, METAP1, GOLM2, TLR2, ESM1, CHST15, PENK, FOLR2, ADAM22, AGT, TIMD4, RIGI, SIGLEC7, IHH, UPP1, CCL16, MAN1C1, LGMN, CRYGD, SCARF2, ALDH2, SELL, ALDOB, EBI3, ADSS1, PSAP, MAP1LC3A, GLTPD2, RETN, NMRK1, ESS2, LGR5, CTRB1, HPGDS, MCL1, SPINK6, KLK10, CLSTN1, PGLS, NCAM2, C8G, GPD1, FCRLB, CA1, TNFSF14, SLPI, THBS3, CLEC11A, RARRES2, RAD51D, CD46, RNASET2, TRIO, APOA4, LIFR, ANGPT1, CD200, CFHR3, AMBP, CBR3, THSD1, CD33, ANXA1, MDGA1, MFGE8, CAMK2D, PSG7, PKDCC, LILRB1, DNAJB4, CA8, DPEP2, SPATA20, NT5C, DNPH1, PTGR1, GLB1, B4GALT1, IGLL1, PKM, NOTCH3, TFF2, DECR2, H6PD, SGK3, ACAP2, CCL19, A4GALT, NUDT5, ADH5, SULT2A1, SNX8, HBQ1, PLAU, DOC2B, MLN, FMOD, PSG3, CD177, UROD, LYPLAL1, MAGI2, NAGLU, GDF15, C1S, DEFB104A, PCNP, FABP1, CHRDL2, GGPS1, CLEC4G, EPHA10, CD55, RNASE1, ACAT1, FER, TLL1, TCEA2, MYOC, PCOLCE, PSG4, ANTXR2, PLAUR, BST1, AGRN, IFIT3, ACAA1, DNAJA4, ANGPTL4, PPP2R5A, GLO1, TIRAP, KIR2DL3, ARSA, CD68, ENG, TSSC4, CRH, DSCAM, CCL15, PAM, TXNDC15, SERPINE1, PDK1, TIMP2, MCEMP1, GDI2, FCN3, CEMIP2, ITGA2, LAG3, AOC2, HSPA1A, CHKB, UXS1, ADGRE5, DTD1, NUDT2, S100A16, NCF1, CD8A, NPL, RPS6KA1, UAP1, SYT11, TREML2, YEATS4, MAPK9, LRP4, CD109, SCUBE1, LILRB2, TPST2, LANCL1, SCGB3A1, GC, FGL2, TPSAB1, COL6A2, SVEP1, NMRAL1, H1-10, REG4, STX7, KDR, STX8, UST, FUT3, VNN2, PYGL, HMBS, TIMP3, IGF2R, SRA1, GUSB, PPA1, BTNL8, LRIG3, GSTT2B, TREM1, ANGPTL1, PROS1, TWSG1, FGL1, NAGK, CA3, UBLCP1, ARSK, SRGN, HDGFL3, PTGES2, BID, SPHK2, CTSZ, BMP7, ACADM, NOTUM, OMD, IL7R, CLMP, IL17RD, INPP5B, RGMB, KLB, PCBD1, FGFR1, DTX3L, RBM17, ADK, MMP13, CCL28, MPPED2, SEMA7A, DAPP1, PSAT1, ART4, PTPN9, CPLX1, FSTL1, CSF1R, CRLF1, GMDS, FAM177A1, KIR2DL4, SCO2, CCL8, NETO1, SERPINF1, GALNT16, SIGLEC14, HSP90B1, MRC2, TGFBR3, CLEC4C, PGLYRP1, HDHD2, BTNL9, NTM, IL1R2, IL2RA, COLGALT1, FAS, COL10A1
